Gene lists read by software from the paper's tables and supplementary files (Rummagene). Names were converted to human gene symbols, whatever the organism studied; row order is not kept.

Genes (6): BLK COL14A1 GRN OTP STS TP63
Column: amep-16-1305.nxml-Table_2-Code

Paper: PMC12335936
